Source: Rummagene, which extracts columns of genes from supplementary tables. Genes are given as human symbols even where the study used another organism, and not in the table's order.

Genes (5): NOTCH1, RHOA, ROCK1, SIRT1, ZHX2
Column: v1.xml-TABLE_2-Target

Paper: PMC13579249
